Gene lists read by software from the paper's tables and supplementary files (Rummagene). Names were converted to human gene symbols, whatever the organism studied; row order is not kept.

Genes (27): PGF DTX3 BCR CCND1 SAR1A MYD88 LIF RASA1 FZD4 FGFR2 MCM4 PDGFB IDS PML UNC45A WNT1 GAS2L1 NPTXR CD8A IL1R1 CYB561 MAP2K2 NUP210 TP53 RRAS2 EGFR FGFR1
Column: pone.0013721.s005.doc-0-Gene
Caption: Table S1 in **File S5**  This file contains supporting information tables and a list of reference(0.18 MB DOC)  Click here for additional data file

Genes (34): IDS CD3D FGF7 DTX3 PDGFB RPS6KA6 CTLA4 FGFR2 NPTXR UNC45A CD8A SERPINB4 BID MAP2K2 MYD88 FGFR1 STRADA PGF NOTCH2 DVL3 WNT1 FZD4 SAR1A RASA1 CACNB1 PML P2RX6 IFNAR1 CCNE2 NUP210 GAS2L1 IFNA16 SPRED2 LIF
Column: pone.0013721.s005.doc-1-Gene
Caption: Table S1 in **File S5**  This file contains supporting information tables and a list of reference(0.18 MB DOC)  Click here for additional data file

Genes (43): RPS6KA6 WNT1 NUP210 DTX3 CD3D P2RX6 IFNA16 RRAS2 EGFR FGF7 CASP3 IFNAR1 NOTCH2 IL1R1 FGFR1 CCNE2 TP53 RASA1 PDGFB BID DVL3 MAP2K2 BCR PML FGFR2 CACNB1 GAS2L1 FZD4 CTLA4 SAR1A IDS SERPINB4 UNC45A MYD88 CCND1 MCM4 NPTXR STRADA LIF PGF CD8A SPRED2 TAGLN
Column: pone.0013721.s005.doc-2-GENE
Caption: Table S1 in **File S5**  This file contains supporting information tables and a list of reference(0.18 MB DOC)  Click here for additional data file

Paper: PMC2966410
